Paper: PMC10031284
Source: Rummagene, which extracts columns of genes from supplementary tables. Genes are given as human symbols even where the study used another organism, and not in the table's order.

Column: mmc10.xlsx-Supplementary_mg_trans-gene2; mmc10.xlsx-Supplementary_mg_trans-external_gene_name_gene2
Caption: Multimedia component 10
Genes (10): ELN LANCL2 STK17A KRT80 CDH2 POLR1G WWC1 APBB2 RAB3B BCL2L1

Column: mmc10.xlsx-Supplementary_Mp_trans-gene2
Caption: Multimedia component 10
Genes (1090): SNX29 ZC3H12A ANKRD18A SYNC UBASH3B SLC39A10 UTP20 VPS13A NUFIP2 NKTR BICD2 NBPF15 FANCM RBM12B KIF18A HIPK2 WDHD1 CELSR2 CCAR1 NLN SHISAL1 CEP120 ZNF704 PLCXD2 AMOTL2 MBNL1 TMED8 MARCOL HSPG2 PHIP LGR4 ATP13A3 ROCK2 IGSF10 PKN2 RPS6KA3 DCAF1 KMT2C ARFGEF2 AGAP6 NDOR1 ICE1 ENTPD7 LRRK1 ARHGEF28 CLIP1 RAB11FIP2 RPS6KA2 CDH2 TACC1 COL4A1 NIN KANK1 MICAL2 MTF1 PDPK1 QSER1 PUS7L PEAK1 HIVEP3 FOXRED2 ZNF778 CDK6 ADAM12 POMK SPTAN1 RAB23 SMG1 SPIN1 TGFBR2 ABCC4 STAG2 ACTN1 CDKL5 WDFY3 TTC21B SESTD1 PLEC TAF2 XPR1 ZBTB20 NCEH1 INSYN2B N4BP2 CENPF ANKIB1 PRKAA1 RASSF8 EMP1 ANKRD42 ANTXR2 BAZ2A AEN LTBP2 PPP1R10 AREL1 DSG2 CKAP5 REV3L MBNL3 MYO1B CSPP1 GOSR1 ITSN2 EDEM3 SETD2 DDX42 CREBBP ATP2A2 DOCK1 GREM1 OSBPL3 ZC3H13 AKAP9 G2E3 TXLNG DIDO1 TAOK3 DNMT1 KIF20B ASAP1 NPIPB4 RASA1 AFAP1 NFX1 CRACD EPHA2 IQGAP3 PIKFYVE PGAP1 DDX21 F2R PDPR SEMA3C WWC1 ATF7IP SEMA3A TRAPPC10 TXNDC5 ZNF281 ERCC6 TRIP11 PTPN21 PAPPA RAD50 TRAM2 HEATR1 IL7R MAN1A2 MAN2A2 SNX13 PALM2AKAP2 PKP2 MYH10 FAT1 OAS3 MMS22L CAMSAP1 AFF1 ITSN1 VPS13B GLIS3 RNF111 FLNB GOLGA8B FER ZZZ3 KCNH1 KNL1 PCDHAC2 BRD10 ARAP2 PEBP4 CNTRL SLC26A2 ADGRG2 LOC122539214 MRTFB GPATCH8 SLTM SYNE1 UHMK1 ZNF804A CRIM1 PPIP5K2 NEXN GREB1L MAT2A RNF213 PDCD11 TNC FNBP4 LNX2 ARID1B HECTD1 OTUD4 KIDINS220 ITPR1 KLHL20 TEX2 MCM9 SRCAP WDR43 ARFGEF1 MPHOSPH9 GULP1 PLK2 ZZEF1 JAK2 ATAD2B TMEM184C SMARCAD1 TLN1 MYOF PCNT IL6ST MTRR MDC1 CCN1 PBX1 GLYR1 KLHL5 SPG11 DLX2 RALGAPB ANKS1A E2F8 MKI67 RUSC2 KIAA1549 LATS1 PTPRF OSBPL8 CDC42EP3 F3 RRP1B LRP1B SETBP1 ZNF445 TGFBRAP1 WWC2 ZBTB24 HOOK3 FYCO1 ZNF609 HUNK USP49 KAT6B SOCS7 PDZD2 DMXL1 CDR2 ZHX3 TLR4 ZNF300 KIAA0825 RIF1 DIO2 LARP4 PRR12 ATXN1L SLC71A1 SLC7A11 RLIM ARHGAP29 SLC4A7 SLC17A9 TNRC6A PPFIA1 ABHD2 DST FAT4 FRYL EPC2 TEAD1 SON CCDC88A ZFP36L2 ZCCHC14 EPG5 CHD6 GOPC MYO18A MAGI1 ST3GAL1 OTUD6B AKAP11 PANK3 NYAP2 FOXQ1 AGO2 SHPRH TNRC18 ZC3H12C CDK13 ARHGAP32 SEMA3D PLXNA2 PKD2 AIRIM MYH9 GBP1 JAG1 JAK1 HECTD4 ADCY9 EIF3A PIK3C2A C1orf198 WRN PBRM1 ERCC4 KMT2A RBM25 RALGAPA1 SPAG9 XK RAB3B LRIG3 KIAA0586 THOC2 LRP12 NF1 KIT LUZP1 PAPSS2 DICER1 EGFR SPEN TRMT13 TGS1 SMCHD1 PPP1R12A RANBP2 VGLL3 INTS2 DAB2 FERMT2 ZBED4 KIF14 NIPBL WASHC4 AQR VWA8 SHROOM3 GLI2 BMP4 THADA PCLO STRN RBBP6 DIP2A MPDZ SLC23A2 SLC35E2B USP36 CYP51A1 GIGYF2 FAM117A WIZ CAMSAP2 ADGRL2 NAF1 ASPM ARHGEF17 DHX36 OBSCN TANC1 DIAPH3 AHNAK AKAP13 ATP11A WHRN ADAT1 DLG5 TTC14 TMEM131 PDE3A KITLG TMPPE NCOR1 CCP110 KRT80 ZNF644 CAD DENND4C FLRT2 CHUK MYBL1 SLC16A7 HEG1 CCNL1 SVIL EML4 CELSR3 NAV3 NOS1AP FRMD5 CLINT1 SMC4 SMAD6 PLEKHA7 TASOR2 RAB3GAP2 STIL DNMBP XIAP DYNC2H1 RUMY2 URB1 WDR36 CENPL MITF LDLR ZNF441 MTMR3 ITGAV TMEM131L SSTR1 TANC2 CRYBG1 EDC4 PIGW EIF2AK2 DOCK4 COL14A1 ARHGEF12 TTK GABRE USP32 ZNF621 ANKRD26 USP54 PRR14L HUWE1 MYO5A JADE3 ATXN2L KLHL18 PLCL1 E2F3 PHC3 TLN2 TTC28 RNASEH1 DCLRE1A CCSER2 SOCS4 MUTYH TTC17 CBLB CEP295 SBF2 SRRM2 KIF13A PTGER4 ATAD5 SLC7A2 ELF4 SLC35A5 MORC3 PPM1L ARHGAP18 SMC1A PALLD ANKRD12 NBPF14 LPP FAM13B TOP2A KCTD20 PARP4 LAMA4 INPP5E KIAA1671 APC SRXN1 TUT7 FAM120A ZNF512B SMURF2 CEP152 CDH6 TASOR TOM1L2 SMC2 FBN2 NCOA2 HIVEP1 PILRB LTBP1 SH2D5 BLTP3A NCAPG2 CEP170 AHNAK2 GEN1 SSH1 COL4A3 ZNF460 STAG1 PRC1 CUX1 EFR3A COL4A4 ARHGAP23 DDX39B CHM POLR1B EPS8 HMGCR COA7 ALPK2 UBR4 CENPE UBR3 IFIT3 ARID1A ZEB1 SLF2 WNT5A ALMS1 TBC1D2 DOCK9 MYOCD SETDB2 RAVER1 RFWD3 PPARGC1B FAN1 NABP1 RAD54L2 ZNF518A FBN1 ZFYVE16 PTAR1 BRIP1 EIF4A1 TENM3 ATP8B2 TPR HERC2 SPAAR ROR1 CPEB4 ATL2 RTTN KLHL11 ANKRD50 RHOBTB3 ASH1L FRS2 MAPKBP1 IFIT2 SECISBP2L SETD7 USP38 GPR37 CPD NBPF1 TUFT1 CDK12 LONRF3 DHX33 SLX4 ITGA11 LRP6 CYP1B1 ZC3H7B ZNF106 REL GALNT7 DCTN1 ESPL1 RAI14 HMGCS1 ATM ITGA2 ADAM9 DYNC1H1 ZNF236 FNDC3A CHD9 NBEAL1 NOL6 ZBTB11 AHCTF1 DOCK10 SASH1 DDX18 FKTN TTF2 RESF1 KLF6 CDKL1 HYCC1 FIGN PTPN11 NEK7 ZNF507 THBS1 ECT2 USP24 TECPR2 YLPM1 CPLANE1 TET3 PODXL IPO7 SCAF4 GPR75 LMTK2 KAT6A PATL1 IKBKG UTP25 GPAM LYST NFAT5 MAP2K3 ZHX1 PRP4K BOD1L1 ANKRD17 TOP1 CD109 DKK1 LOC122526780 TNFRSF10A ARHGAP5 NUP153 DDI2 ZNF41 SETX PIEZO2 USP34 SKIC3 ZSWIM6 ZC3HAV1 TMEM181 TNPO1 ONECUT2 ELFN2 LMO7 BDP1 BIRC6 INO80 PLXNA1 EYA4 ZNF195 POLK ZNF280C TSHZ1 MYCBP2 RUMY1 QTRT2 ADCY7 TRAPPC8 POP1 NBPF10 IQGAP1 SCRN1 PLCB4 BNC2 XPO4 NSD1 ROCK1 MED13 DMXL2 SPOCK1 UBR1 NFXL1 JMJD1C NID1 ADGRG6 MTCL2 LRBA SLC25A25 NDST1 FRMD6 CCN2 CLSPN MYPN EVC DOK7 CASP8AP2 NBPF9 POLR1A SCN9A ERBIN TOX COPA PRDM2 BRCA1 NTN4 FN1 MFAP3 MTCL1 KMT2D EMB ANKRD28 CEP350 URB2 BLTP1 BTBD7 MYO9A ITPR2 UTP15 USP8 MYO10 NGRN EEA1 RALGPS2 CCNT1 DNAJC6 BAZ1B BAZ1A SACK1D PHLDB2 PSD3 MTSS2 ENAH UTRN SLFN12 ATXN2 DSP IFT172 EFNB2 CEMIP2 EP400 GCC2 PKD1 IGF2R ERAP1 RAPGEF2 MAN2A1 TRIO SMG8 RSF1 PLPP3 KLHL29 TRIM33 ATRX CBL ZSCAN12 ANKRD18B FAM133B MECOM ANAPC1 RELCH BUB1B ENC1 KLF7 LTN1 DENND5B PFAS ZFC3H1 SAMD9 PABPC4L TENT4B PLEKHM3 NBPF8 PIP5K1A HP1BP3 COL4A5 LEMD3 PHLDA1 DNA2 BLTP3B IGF2BP3 BAZ2B CAPRIN2 CALD1 USF3 ZBED3 HEATR5B ATAD2 CPEB2 PALS1 ABL2 PAXIP1 EPHA7 ARMCX4 COL12A1 ALG10B SUSD5 NAA15 ITGB1 LAMA1 HPS5 POLR1F ANLN POLR3B EP300 SGMS2 CCDC88C DENND3 FSIP1 UGGT1 PTPRK DACT1 ZNF892 PCNX1 POLQ MAP1B ERC1 NEDD9 GTF2H2C NOTCH2 TFRC RALBP1 PRRC2A NOC3L FMN1 ZNF800 YTHDC2 CHD7 ZNF365 ZFR AMER1 LIG3 TNPO2 MARS2 KIRREL1 TRPM7 ARHGAP11A TUG1 GTF2A1 CEP135 RBMS1 TCF12 MED23 CHD1 DNAJC13 SIPA1L2 SRGAP1 KIF5B ZNHIT6 LAMC1 DIP2B MET LRRC8B UBR5 TAOK1 ATP8B1 BTAF1 NOM1 PRAG1 POGK PCF11 PTPN14 SLIT2 BRPF3 PHF3 EPGN CYTH3 HIPK3 LRP11 SERPINB5 MDN1 FNDC1 TBL1X MIA3 ZNF714 SYNPO2 AHCYL2 WDR35 CLASP2 CDK5RAP3 ZNF142 SMC5 FAM135A LIMA1 TNFRSF21 NUAK1 ITPRID2 PDE3B NAV2 MAST4 KIF16B KIF23 EDRF1 LIFR SYTL5 SYNJ1 CEP192 WDR44 ZNF532 EIF4G3 AMMECR1 TRRAP NUP205 TGFB2 NUP98 ATR FASN KIF21A INCENP KMT2B MIGA1 ZBTB40 E2F7 NCR3LG1 PRKDC ADRA2A CDC42BPA MED13L RAPH1 NUP160 RIMOC1 ATG2B EPPK1 NAA25 ZMYND11 KNTC1 TGFBR3 STX3 HHIP NUAK2 GARNL3 MAMDC4 ANKRD44 DIS3L USP9X GALNT3 MED17 GTF3C4 ME2 LATS2 SCN3A SEPTIN11 HERC1 CPA4 EIF3C MGA DAGLA LRCH4 BPTF CNTNAP1 PHLDB1 UACA SYDE2 PTPN23 VCL ZBTB43 ESF1 ARHGAP21 EPB41L2 ZKSCAN8 TNS3 PHLPP2 PLEKHA5 RETREG1 GON4L ARHGEF11 IGFN1 MON2 SACS FRAS1 HIP1 PRUNE2 NBPF26 SLC25A32 WDR3 HMCN1 EPHA5 SRF MTMR10 PMM2 DPYD TJP1 TMTC2 TUT4 RBM41 BRCA2 CSGALNACT2 KLF13 CRISPLD1 ACACA DAAM1 KLHDC10 CEP290 EHBP1 PHF20L1 LENG8 NCKAP1 FERMT1 DGKH RFX7 TEK ASXL2 DPY19L3 RERE MACF1 SDE2 LARP1 STOX2 COL4A2 FGF2 MID1 PMS2 PCDH11X SIPA1L1 DLG1 CFAP97 TOGARAM1 EPAS1 ATP11C PCNX4 COBLL1 PTPN13 HTR1D MEGF9 NRXN3 RASAL2 ZNF469 ATP9A ZBTB38 WNK1 CSNK1A1 SASS6 POLR2A CHST3 PTPRE PPP1R12B SKI THSD4 GOLGA4 KIF1B ZNF407 BCL2 LOC128125822 CCDC150 NEK1 MED1 TENM2 TAF1 BICD1 OGT RRS1 MICAL3 DCAF17 CTTNBP2NL ZNF275 ANKRD11 HMMR GTF2I PDP2 TRIP12 APBB2 C2CD5 UVSSA MIB1 ITPRIP PPRC1 ERCC5 ZBED6 BMP2K HACD2 PEX1 DDAH1 MAGI3 FNDC3B SLC35D1 COL5A1 IRS1 SCAF8 NRBP2 PRRC2C MYSM1 TLE4 HERC4 POLR1G LAMB1 PCM1 WWC3 ADAMTS6 RAB11FIP1 GEMIN5 FBXW8 TMC5 FLNC DUSP4 CENPI PAQR3 RTKN2 CHD8 RND3 KCND3 FANCB

Column: mmc10.xlsx-Supplementary_Mp_trans-external_gene_name_gene2
Caption: Multimedia component 10
Genes (1098): ASPM MON2 SYNC SLC25A25 GULP1 SGMS2 SAMD9 UBR3 SPEN STX3 BRPF3 QTRT2 NUP98 USP36 TNFRSF21 TOX ANKRD11 THSD4 ARMCX4 CFAP97 PCM1 USP49 NEXN ZBED6 AIRIM ZHX3 DIDO1 LIG3 AKAP13 UTRN ARFGEF2 BDP1 SPTAN1 PAQR3 PRUNE2 HEATR1 RNASEH1 ZNF142 APC NBPF26 DMXL1 BIRC6 ZBED4 ITPRIP TGFBR3 KLHL29 BAZ2A LRIG3 TOP2A SNX29 KLHDC10 EIF4A1 MID1 NAA25 ZNF512B MIB1 IQGAP3 MT-ND1 MYPN MET RAVER1 RHOBTB3 KMT2C ME2 AKAP11 SHROOM3 G2E3 PPP1R12A RANBP2 TUG1 DPYD DIAPH3 CEP295 SASH1 PRP4K CDK12 ADCY9 HERC4 RAD54L2 GEMIN5 LEMD3 RLIM CHD8 COA7 MT-ND6 SLC17A9 AQR CAPRIN2 KCTD20 MYH9 TOM1L2 TUT4 MYO1B INSYN2B SLC7A11 LTN1 FGF2 NGRN KITLG MYBL1 ZNF532 MPDZ THBS1 MYSM1 EPG5 STIL FRAS1 NOMO2 RAPH1 NKTR WHRN WWC1 BCL2 ZKSCAN8 BAZ1A PARP4 THADA ITGA11 SPAG9 SEMA3C ERAP1 BLTP1 HTR1D ARHGAP23 CDK13 NBPF8 ZSCAN12 FANCM ZZEF1 NPIPB4 TLN1 ADAMTS6 TUFT1 DLG5 CCN1 ZNF280C LIMA1 SBF2 KANK1 HIVEP1 TRRAP SMG1 WDR36 HIVEP3 ZNF704 CPEB4 DOCK10 MYH10 GREM1 FLRT2 NBPF14 HUNK CLSPN MUTYH FAM135A CPD KMT2D CENPL FNDC3B HERC1 CCDC88A C1orf198 ADAM9 ARFGEF1 CAMSAP2 RAI14 BTAF1 MYO9A RNF111 LRP6 FBXW8 MIA3 FAT4 CDH6 APBB2 ACTN1 SLC4A7 NOM1 KIF5B ANKS1A ADRA2A ZNF644 MYO10 PATL1 CRISPLD1 ITPRID2 ATAD2 GLYR1 HUWE1 PTPN21 TAOK3 URB2 KIF13A VPS13A PDCD11 USF3 ZFYVE16 MTSS2 CREBBP ARHGAP29 ERC1 KIF21A RPS6KA2 ZNF281 LENG8 ANKRD28 XIAP MFAP3 PPM1L HMCN1 KIF20B SLC39A10 ATAD2B AMOTL2 ZFP36L2 DOCK9 ASH1L BICD1 PKP2 CLINT1 GTF2H2C MECOM MAGI1 CYP51A1 WWC3 F3 DYNC2H1 UTP15 RASSF8 EIF3C MITF FLNB HMGCR LATS1 FKTN DDX42 KMT2A CHD6 SECISBP2L PAXIP1 ERBIN RBMS1 PPP1R10 TBCE ZBTB40 POP1 ANKRD42 ZNF236 CDKL5 RUMY2 ZNF195 USP24 NAF1 RFWD3 ZMYND11 CEP152 KIAA1671 TENM2 NCOR1 PHC3 PPIP5K2 RBBP6 LTBP2 SLC25A32 BOD1L1 COL5A1 RTTN TANC1 HECTD4 DACT1 SMARCAD1 FRMD6 UTP25 USP54 MYO5A ADGRG2 USP38 DKK1 GOSR1 NEDD9 ATXN2 GTF2A1 BRCA2 ATG2B ATP8B1 PCNX1 ADGRL2 BMP2K GEN1 CHST3 ZNF714 NOTCH2 HOOK3 SYTL5 TEK GCC2 RALBP1 LONRF3 TTC21B TSHZ1 SOCS7 CNTNAP1 TNRC18 CHM MAN2A2 LTBP1 CHUK SCAF8 ZCCHC14 PTAR1 NCR3LG1 JAG1 DNMBP GLIS3 REV3L EDC4 PPARGC1B LAMA4 PMM2 MYOCD WNT5A PLEKHM3 SLC35D1 TRAPPC8 PHLDA1 KLHL5 MT-ND5 RAB11FIP2 GOPC LRP12 RASA1 PTPRK INTS2 TGFB2 POGK EP400 CDC42BPA GOLGA4 SMC1A UBR4 TRAM2 MED13L ATR OGT MED23 RERE MARCOL BAZ2B AHCTF1 PTPN23 OSBPL3 WWC2 ZNF300 SESTD1 SASS6 EPHA5 PDP2 AGAP6 CDH2 ITPR1 DNAJC6 CUX1 TACC1 RAPGEF2 ANKRD12 ZNF365 MKI67 ATXN2L BAZ1B PMS2 GPAM ENAH MED13 SIPA1L2 DNAJC13 POLR1A PANK3 DSG2 EP300 TLR4 BUB1B TMEM184C NID1 ZNF507 NUP205 NDST1 FER NOL6 SCN3A KLHL20 ZEB1 NIPBL OSBPL8 LAMB1 TMEM131L NOC3L ROCK2 POLR1B SLF2 GPR37 NABP1 LYST AFAP1 PHLPP2 PCNT DENND3 FNDC1 LRP11 TASOR NUAK1 PAPPA ZNF41 MRTFB NCEH1 UBASH3B MTRR IGFN1 PTGER4 OTUD6B LAMA1 HIPK2 CALD1 N4BP2 MGA FAM117A INO80 KIF23 MBNL3 NBPF9 DCLRE1A CSNK1A1 PUS7L COL4A5 ELF4 TRMT13 RAB23 ABL2 HECTD1 AHNAK2 SLC71A1 ZNF441 COL14A1 MED1 TMED8 DAGLA EPB41L2 DLX2 SLTM CDR2 CCSER2 MDC1 ZBTB20 POLK E2F7 PLEKHA7 ATRX RAB3B CDK5RAP3 BLTP3A GPATCH8 SUSD5 QSER1 AREL1 RBM25 EIF3A MAST4 DPY19L3 AKAP9 NFX1 NRXN3 PILRB CNTRL TTC17 LNX2 OTUD4 HEATR5B SCN9A CENPE FAN1 NAA15 GOLGA8B ITPR2 AFF1 SLFN12 PGAP1 DDX18 NBPF10 ANKRD44 TMC5 DYNC1H1 FIGN PTPN13 TBC1D2 NYAP2 KAT6B PLCXD2 POLR3B NTN4 COL4A4 PPP1R12B CSGALNACT2 ZC3H7B SKI ITGB1 ZNHIT6 COL4A1 INCENP SMC2 SSH1 KIF14 ROCK1 FERMT1 NUP160 PDPK1 KNL1 TRIP11 GIGYF2 ENC1 CTTNBP2NL ANAPC1 ABCC4 PKD2 EDRF1 SMAD6 CEP290 WNK1 CENPF XK ATP13A3 MTCL1 RBM41 FSIP1 WRN DOCK4 PCDH11X PALS1 NUP153 LMO7 ARHGEF17 PLPP3 RTKN2 DSP CLIP1 PALLD DENND4C TCF12 DOCK1 HP1BP3 ENTPD7 IFIT3 MT-ATP8 KIDINS220 MPHOSPH9 JADE3 MICAL3 SETX SCRN1 E2F3 TECPR2 UBR5 SHISAL1 USP34 MAT2A GLI2 PALM2AKAP2 IRS1 SRRM2 WDR44 ELFN2 PHLDB1 UVSSA HMMR ZHX1 CRACD IQGAP1 RALGAPB MYCBP2 PIP5K1A TET3 CSPP1 ALMS1 RUMY1 CBL SRCAP ONECUT2 TRPM7 SDE2 ATP11A CDKL1 RELCH KIT AMER1 CYP1B1 PHF3 ADGRG6 PTPRE OBSCN TTC28 FBN2 HIPK3 LPP SOCS4 AMMECR1 MBNL1 UHMK1 CEMIP2 DOK7 EMB DST CAMSAP1 CHD1 RPS6KA3 GBP1 PLCL1 SPG11 ADCY7 COL4A2 MT-ND4L TRIP12 CDC42EP3 CHD7 TENT4B EEA1 DDX39B ZNF800 EGFR ARAP2 MAMDC4 ANTXR2 EPGN TXLNG DDX21 ARHGEF12 PDPR ZNF469 STAG1 ZBED3 SLC35E2B LIFR EPS8 MTMR3 SEPTIN11 HERC2 PHF20L1 ANKIB1 TANC2 SPAAR CCN2 NUFIP2 FLNC TRIM33 TMTC2 IFT172 ZFC3H1 ERCC4 DIO2 FAM120A TAF2 DIS3L KCNH1 GALNT7 WDR35 ANKRD50 JAK1 GALNT3 JAK2 MDN1 DCAF1 SMURF2 EML4 ATXN1L INPP5E DDI2 POMK NRBP2 TFRC LARP4 ZNF621 TENM3 ADAM12 AGO2 COL4A3 ZNF445 ZNF609 ZC3H12A SETDB2 ADAT1 FMN1 PCNX4 STOX2 FNBP4 LATS2 MT-CO1 DNMT1 VWA8 EIF2AK2 BRIP1 LARP1 SMCHD1 ZSWIM6 MARS2 RESF1 SYNJ1 CEP120 ERCC5 LRRC8B ZFR PCLO SETD2 ITSN1 GABRE ZNF518A DNA2 DHX36 IGSF10 PRKDC DCTN1 SETBP1 RRS1 PRR12 MIGA1 MMS22L UGGT1 ARHGAP21 TNFRSF10A KAT6A SLC35A5 KCND3 MTF1 CAD NAV3 CCNL1 WASHC4 NEK1 SACS TEAD1 PPFIA1 DLG1 URB1 SERPINB5 ITSN2 SEMA3A CASP8AP2 RFX7 TMEM131 DGKH KIAA0825 LRRK1 CEP135 EPHA7 RALGPS2 ZNF106 ST3GAL1 SVIL ZBTB43 KIF16B SYNPO2 TOGARAM1 TTC14 SYDE2 TRIO CDK6 ZNF275 USP32 SRF MAP1B GREB1L CPEB2 POLR2A SLC26A2 MAN2A1 DIP2A ATP8B2 RBM12B LUZP1 UBR1 SH2D5 PBX1 RRP1B TBL1X EPC2 COL12A1 HIP1 SRXN1 FBN1 CELSR3 EDEM3 TOP1 ITGAV CLASP2 NSD1 PAPSS2 KIAA1549 NFAT5 PIK3C2A RNF213 EFR3A RETREG1 KRT80 PDE3B EIF4G3 KNTC1 CELSR2 PPRC1 HHIP SMG8 DHX33 PCF11 TASOR2 ZC3H12C FOXRED2 HPS5 CD109 PCDHAC2 MT-CYB LDLR MT-ND2 CEP170 DUSP4 TGS1 WDR3 C2CD5 ABHD2 SMC5 SETD7 PTPRF PIGW RUSC2 PDZD2 PTPN11 TRAPPC10 PRDM2 IGF2R DAB2 NIN FAT1 PEBP4 ANKRD18A FAM13B HSPG2 SLC23A2 PLCB4 CEP192 YTHDC2 MTCL2 SHPRH VCL LRBA TLN2 PLK2 RND3 ECT2 TNC ANKRD17 ATF7IP KLHL18 SLIT2 NEK7 CENPI BLTP3B FANCB F2R MICAL2 DAAM1 MEGF9 TAF1 IKBKG ATL2 TXNDC5 POLQ IFIT2 BPTF COBLL1 TTK ARHGEF28 USP8 ATAD5 SPOCK1 TTF2 LGR4 ATP2A2 NBPF15 ARHGAP11A YLPM1 LRP1B CPLANE1 UTP20 TNPO1 GPR75 ANKRD26 FOXQ1 SNX13 BRCA1 MAN1A2 CPA4 CCDC150 PRRC2C FYCO1 SSTR1 TMEM181 MYOF ACACA FERMT2 SYNE1 PLXNA1 ALPK2 PKN2 CCNT1 ROR1 CYTH3 THOC2 PEX1 SACK1D PKD1 OAS3 VGLL3 DMXL2 ATP11C LAMC1 SON ERCC6 SCAF4 GON4L COPA ZBTB11 SMC4 SPIN1 CKAP5 PLXNA2 NLN PRRC2A PLEC NCAPG2 FAM133B CRIM1 E2F8 KLF6 CBLB ASXL2 KLF13 PIKFYVE REL FRS2 CCP110 IL7R BTBD7 ARHGAP18 POLR1G MCM9 VPS13B PRC1 STRN NBPF1 NCKAP1 NCOA2 HMGCS1 SLC7A2 RAB11FIP1 TGFBRAP1 BNC2 NFXL1 NF1 TNS3 MT-ND4 ARID1A PHLDB2 ASAP1 EPAS1 ANLN UACA FRMD5 ALG10B XPR1 PODXL ATP9A TNPO2 ARHGAP5 NAV2 PHIP WIZ HACD2 NBEAL1 DCAF17 ZC3HAV1 PRR14L PRKAA1 PEAK1 WDHD1 ESPL1 BICD2 TJP1 MACF1 FASN ARHGEF11 SKIC3 NDOR1 AHCYL2 MED17 AEN WDR43 USP9X KIRREL1 KIAA0586 MYO18A CCDC88C PRAG1 MAGI3 ZNF778 AHNAK MT-ATP6 EMP1 KIF18A MAP2K3 BMP4 FNDC3A EVC NOS1AP RSF1 ARHGAP32 IGF2BP3 EHBP1 IL6ST ZNF407 DICER1 IPO7 ZZZ3 LRCH4 HYCC1 FN1 HEG1 KLHL11 POLR1F RAB3GAP2 PSD3 CCAR1 ICE1 SLX4 PIEZO2 TLE4 TPR ANKRD18B ZBTB38 RAD50 MTMR10 BRD10 ZNF804A TMPPE CHD9 MAPKBP1 TEX2 GTF3C4 FRYL TGFBR2 JMJD1C SIPA1L1 DENND5B STAG2 KLF7 CRYBG1 TAOK1 GTF2I ATM ITGA2 RASAL2 EFNB2 ZBTB24 PLEKHA5 PABPC4L SLC16A7 EPPK1 ARID1B DIP2B KMT2B SEMA3D ZNF460 TNRC6A RALGAPA1 ZC3H13 PTPN14 RIF1 LMTK2 NUAK2 KIF1B GARNL3 CEP350 TUT7 MORC3 EYA4 XPO4 PFAS WDFY3 RIMOC1 ESF1 PBRM1 PDE3A EPHA2 SRGAP1 DDAH1
